Gene lists read by software from the paper's tables and supplementary files (Rummagene). Names were converted to human gene symbols, whatever the organism studied; row order is not kept.

Genes (6): CCL3, CXCL1, CXCL10, CXCL12, CXCL16, CXCL5
Column: jci-135-184721-s344.xls-Supplemental_Figure_10-Unnamed_0

Paper: PMC12578393
